Paper: PMC10051446
Gene lists read by software from the paper's tables and supplementary files (Rummagene). Names were converted to human gene symbols, whatever the organism studied; row order is not kept.

Column: ijms-24-05934.nxml--Molecular_Alterations
Genes (12): ALK, CAMTA1, DDIT3, FOSB, MDM2, MUC4, PRKAR1A, RB1, SDHB, SMARCB1, STAT6, TFE3
